Paper: PMC4685297
Source: Rummagene, which extracts columns of genes from supplementary tables. Genes are given as human symbols even where the study used another organism, and not in the table's order.

Column: srep18475.nxml--Ensembl_ID
Caption: up- and down-regulated genes in gingival tissue from patients with periodontitis are demonstrated in **Table 2**  The 10 genes up- and down-regulated to the greatest extent in association with periodontitisMUC4MMP7IGLV3-27UGT1A10IGKV1-8IGHV3-43IL19CHST4IGHG4IGKV6-21KRT71SP7BARX1COMPSTMN2AC006262.4LINC01363SPINK6PRSS35H19COL1A1
Genes (12): IL19 UGT1A10 COMP SP7 MMP7 STMN2 CHST4 KRT71 MUC4 BARX1 PRSS35 SPINK6

Column: srep18475.nxml--Gene_symbol
Genes (13): BARX1 UGT1A10 MMP7 MUC4 IL19 CHST4 SP7 COL1A1 SPINK6 STMN2 KRT71 PRSS35 COMP
